Paper: PMC11298200
Source: Rummagene, which extracts columns of genes from supplementary tables. Genes are given as human symbols even where the study used another organism, and not in the table's order.

Column: CNS-30-e14883-s001.docx-0-Gene_Symbol
Genes (68): B2M BDNF BTLA CCR2 CCR5 CD200 CD27 CD274 CD36 CD38 CD3E CD4 CD47 CD5 CSF2 CTLA4 CX3CR1 DRD1 DRD2 DRD3 DRD4 DRD5 EBI3 EEF1A1 ENTPD1 FASLG FOXP3 GDNF GZMB HAVCR1 HAVCR2 HPRT1 ICOS ICOSLG IFNG IL10RB IL12A IL27 IL2RA IL2RB IL34 LAG3 LGALS1 LGALS3 LGALS9 NRP1 NT5E PDCD1 PDCD1LG2 PDCD2 PRF1 PTPRC RPLP0 SDHA SPP1 TBP TGFB1 TGFB3 TGFBR1 TGFBR2 TIGIT TNFRSF18 TNFRSF9 TNFSF10 UBC UBE2D2 VEGFA VIP
